Gene lists read by software from the paper's tables and supplementary files (Rummagene). Names were converted to human gene symbols, whatever the organism studied; row order is not kept.

Genes (5): CD80, CD86, CXCL8, IFNG, IL18
Column: jcmm0014-2470.nxml--Gene
Caption: patients compared to two healthy controls. The genes that showed the most significant differences (**Table 3**)  Gene array expression analysisIFNGIL18CD80CD86IL8

Paper: PMC3823164
